Paper: PMC3552815
Source: Rummagene, which extracts columns of genes from supplementary tables. Genes are given as human symbols even where the study used another organism, and not in the table's order.

Column: 1475-2875-11-308.nxml--Locus
Genes (6): LTA, IL12B, NCR3, IL4, TNF, FCGR2A
